Paper: PMC6948348
Source: Rummagene, which extracts columns of genes from supplementary tables. Genes are given as human symbols even where the study used another organism, and not in the table's order.

Column: ECAM2019-9854047.nxml--Gene_names
Caption: these active compounds by means of the WES and SysDT algorithms (as shown in **Table 1**)  The information of disease-related targetsESR1NR3C1APPPGRPOLBARMAPTG6PDVDRPPARGADCY1KLF5SPHK1DHCR7CA1CA2CYP19A1CYP24A1ESR2ABCC4NPC1NR1H4SLC10A2RORCSLC22A3SHBGSREBF2GCADCY5CYP1A1ALDH2CYP1A2HSP90AA1ALOX5PIM1PTPN1TNFRSF1APTGS1CDK2ABCC1NOS2PTGS2FLT3XDHPIK3CGGSK3BCSNK2A1CDK6KCNMA1DPYDMAPK14CYP1B1TUBB2BABCG2PLAAABL1AHRCA12CCR4CFTRCREB1DAPK1IL2RPS6KA3SYKGLO1ABCB1MIFNQO1TERTTTRVEGFAF2ITGA2BSTSFABP4HTR2ACA9FGF1FGF2CXCL8LGALS1LGALS3HRASTYRMMP2MMP3PARP1MMP9CCNE1MMP12NUAK1SNCACYP2C9CCR6APEX1TOP2AAKR1B10F2RCHRNA4PPP2R2ARELAGABRA1CALCACCL5MC4REEF1A1ENPP2HPSESLC16A1CYP2A6NCOA1EPAS1EGFRHIF1AMDH2
Genes (116): ABCB1 ABCC1 ABCC4 ABCG2 ABL1 ADCY1 ADCY5 AHR AKR1B10 ALDH2 ALOX5 APEX1 APP AR CA1 CA12 CA2 CA9 CALCA CCL5 CCNE1 CCR4 CCR6 CDK2 CDK6 CFTR CHRNA4 CREB1 CSNK2A1 CXCL8 CYP19A1 CYP1A1 CYP1A2 CYP1B1 CYP24A1 CYP2A6 CYP2C9 DAPK1 DHCR7 DPYD EEF1A1 EGFR ENPP2 EPAS1 ESR1 ESR2 F2 F2R FABP4 FGF1 FGF2 FLT3 G6PD GABRA1 GC GLO1 GSK3B HIF1A HPSE HRAS HSP90AA1 HTR2A IL2 ITGA2B KCNMA1 KLF5 LGALS1 LGALS3 MAPK14 MAPT MC4R MDH2 MIF MMP12 MMP2 MMP3 MMP9 NCOA1 NOS2 NPC1 NQO1 NR1H4 NR3C1 NUAK1 PARP1 PGR PIK3CG PIM1 PLAA POLB PPARG PPP2R2A PTGS1 PTGS2 PTPN1 RELA RORC RPS6KA3 SHBG SLC10A2 SLC16A1 SLC22A3 SNCA SPHK1 SREBF2 STS SYK TERT TNFRSF1A TOP2A TTR TUBB2B TYR VDR VEGFA XDH
